Paper: PMC12462482
Gene lists read by software from the paper's tables and supplementary files (Rummagene). Names were converted to human gene symbols, whatever the organism studied; row order is not kept.

Column: 41467_2025_62692_MOESM5_ESM.xlsx-SData12_29genes_on_top5_LOTE-Supplementary_Data_12_The_29_genes_found_in_the_top_5_proportion_of_introgression_based_on_Loter_across_five_breeds
Genes (28): ANKRD31 BPIFA1 BPIFA3 BPIFB1 CBFA2T2 CDK5RAP1 CLDN10 CNTNAP2 DZIP1 FRYL GALNTL6 HS6ST3 NELL1 OCIAD1 OCIAD2 RASL11B RPS6KA5 SCFD2 SGCB SLAIN2 SLC10A4 SNTA1 SPATA18 STIM2 TEC TXK USP46 ZAR1

Column: 41467_2025_62692_MOESM6_ESM.xlsx-5popOverlap-Unnamed_4
Genes (9): CBFA2T2 CNTNAP2 FRYL NELL1 SCFD2 SLAIN2 SNTA1 STIM2 TEC

Column: 41467_2025_62692_MOESM6_ESM.xlsx-Aceh-geneID
Genes (169): ABCA1 ACADSB ACTN4 ADRA1D AGR3 AHCY AHR APBB2 ARHGEF33 ASIP BMP3 BTBD3 BUB3 CA10 CAAP1 CBFA2T2 CBLN4 CD109 CDH12 CELF4 CEP135 CEP152 CEP250 CERKL CFAP299 CHIC2 CHMP4B CLCA1 CLCA2 CLCA4 CLOCK CNTNAP2 CNTNAP3 CPQ CPXM2 CRIM1 CRISPLD1 CTBP2 DLG2 DNAJC3 DRD1 DSG2 DSG4 EDIL3 EFCAB11 ENPP2 EPB41L1 EPHA6 ERICH3 ERICH6 ERP44 EXOC5 EXTL3 FBXO16 FBXW7 FHIP1A FIP1L1 FMNL2 FRMPD2 FZD3 GALM GALNT13 GALNTL6 GATA5 GINS1 GLCCI1 GPC5 GPR26 GSX2 HAO1 HAPLN1 HMBOX1 HOPX HS2ST1 HS6ST3 ICA1 IMPA1 INTS9 INVS IPMK ITCH KCND2 KCNIP1 KDR KIT LCP2 LIMCH1 LINGO2 LMO4 LMX1A LNX1 LRRC3B LRRC8B LZTS1 MAPK8 MCTP2 MIA2 MMP24 MOB3B MYT1 NAT1 NCOA6 NGLY1 NMU NR4A3 NRG3 NTSR1 NUDCD1 ODF2L PBX1 PDC PDGFRA PHF20 PHOX2B PI15 PIGU PKHD1L1 PLCB4 PNOC PPARGC1A PRKG2 PSD3 RAD23B RALY RALYL RASGEF1B RBBP8 RBFOX3 RBPMS REST RXFP2 SARAF SCEL SCFD2 SELENOF SEMA5A SFXN1 SH3GLB1 SLC14A2 SLC17A5 SLC30A9 SLC44A1 SLIT3 SNTA1 SNTG1 SNX16 SOS1 SPINK2 SPMAP2L SPTLC3 SPZ1 STX17 TAF2 TDP1 TEK TENM4 TEX10 THSD7B TMEM154 TMEM33 TNNI3K TOP2B TRIM29 TSPYL5 TTC17 UBE2D1 UCHL1 UQCC1 ZWINT

Column: 41467_2025_62692_MOESM6_ESM.xlsx-Pesisir-geneID
Genes (133): ABCA1 ACKR3 ADRA1D AHCY AHR ALOX5 ALX4 APBB2 ARHGEF33 ARPP21 ASIP ASNS ATL2 ATRN CAAP1 CABLES1 CBFA2T2 CD82 CD83 CDH12 CELF2 CEP135 CEP152 CHMP4B CHST15 CLCA1 CLCA2 CLCA4 CLOCK COL25A1 CPXM2 DHX57 DNAI7 DRD1 EIF4G3 ERCC6L2 ETNPPL EXTL3 F11 FAM149A FAM43B FAT1 FBXL4 FBXO16 FKTN GAB1 GAB2 GBA3 GBP4 GPR52 GTF2B HAO1 HMBOX1 HOPX HSD17B12 IGFBP7 IL1R1 IL1R2 IL33R ITCH ITGA9 KDR KIF13B KRAS KYAT3 LINGO2 LMO4 LRIG3 LRRC8B LRRC8C MAP4K4 MARCHF8 MCTP2 MOB3B MTNR1A NARS2 NAV2 NCOA6 NMU NRG3 ODF2L OLFM3 OSTC OTOGL PALM2AKAP2 PARG PCDH10 PCLO PDE4D PIGU PKN2 PPARGC1A PTCH1 RABGAP1L RALY RALYL RBBP8 RBFOX1 REST RFC3 RFX8 RNF182 RNF24 SERPINB8 SFXN1 SH3GLB1 SHC4 SLC14A2 SLC44A1 SLIT3 SNTA1 SNX29 SORBS2 SOS1 SPINK2 SPMAP2L SPTLC3 SRGAP1 STARD13 TAFA2 TBC1D8 TEK TENM4 TFAP2C TLN2 TLR3 TMEM33 TMEM38B TSPAN18 UCHL1 WWC2 ZFPM2 ZNF521

Column: 41467_2025_62692_MOESM6_ESM.xlsx-Pasundan-geneID
Genes (139): ABTB2 ADAM19 ADAMTS1 ADRA1A AGPAT4 AHCY ANKEF1 ANO4 AP3B1 APBB2 ARSB ASIP B3GALT1 B3GAT2 BACE2 BICD2 CAPRIN1 CBFA2T2 CD109 CDH12 CDH2 CERKL CERS6 CHD6 CHIC2 CHMP4B CNTNAP2 COBLL1 COL14A1 COL27A1 COPS8 COX7B2 CSMD1 CTNNAL1 DEPTOR DNAJC10 DNAJC3 ENPP2 F2RL1 F5 FAM135A FAM171B FGD3 FHOD3 FNIP2 FRYL FSIP2 FSTL5 GABRA4 GABRB1 GLRB GNS GSX2 GULP1 HHIP IARS1 IMPA1 IPPK IQGAP2 ITCH ITGA4 ITGAV ITPRID2 IWS1 KCNH1 KCNIP4 KCNU1 KIFAP3 LHFPL2 LIMCH1 LNPK LNX1 MAP3K4 MUSK MYO10 MYO7B NCOA6 NELL1 NGF NINJ1 NME7 NR1H4 NUDT12 OGFRL1 PACRGL PAK5 PDE1A PDGFRA PIGU PLCB4 PLXNA4 PPIP5K2 PPP1R1C PREP RALY RASSF3 RETREG1 RFC3 RIMS1 ROR2 RXFP1 RYR3 SCN1A SCN7A SCN9A SCYL2 SCYL3 SDHAF4 SELL SELP SERTAD4 SGPP2 SLAIN2 SLC19A2 SLC22A3 SLIT2 SMAP1 SNAP25 SNTA1 SOX30 SOX5 SRGAP1 SVEP1 SYT14 TAF2 TBC1D30 TEC TSPAN9 TXK VANGL1 WIF1 YTHDC2 ZC3H15 ZNF484 ZNF608 ZNF622 ZNF777 ZNF783 ZSWIM2

Column: 41467_2025_62692_MOESM6_ESM.xlsx-Madura-geneID
Genes (98): ACAA2 ACADSB AFAP1L2 ALPK1 APBB2 ASAP1 ASTN2 BANK1 CAPRIN2 CCDC25 CD109 CD163 CD244 CDH2 CEP162 CERS6 CGNL1 CMIP COBL COL25A1 CORO2B CP CYBRD1 DARS1 DENND5B DMBT1 DYM EEA1 EEF1A1 EGFR EPB41L4A ETNPPL F5 FARP1 FHOD3 FSHR FSTL5 GADD45G GFRA2 GPC5 HLTF HS6ST3 HTRA1 INO80C IPO8 ITGAV KCNMB2 KIFAP3 KITLG LIMCH1 LNPK MBNL2 MGAT5 MRAP2 MYBPC1 MYO3B MYZAP NGF NME7 NRXN3 OPCML OSTC OTUD4 PEBP4 PIK3C3 PLEKHG1 PLSCR1 PLXNA4 PRTG R3HDM1 RAP2A RBMS3 RBPMS2 RPL34 SAMD5 SCARA5 SCFD2 SCN1A SCYL3 SELL SELP SERINC2 SH3BP5 SHOX SINHCAF SLAMF1 SLAMF7 SLC15A5 SLC17A5 SLC19A2 SLC5A8 SRPK1 STIM2 TBC1D19 TMEM163 TMTC1 UCHL1 VTI1A

Column: 41467_2025_62692_MOESM6_ESM.xlsx-EastAsianZebu-geneID
Genes (122): A2M A2ML1 ABCA10 ABCA5 ABCA9 ADGRF4 AGPAT4 AHCY ATP10D ATP13A5 ATP6V1B2 ATP6V1H ATXN1 BTBD3 BTG2 CADM2 CADPS2 CALCR CBFA2T2 CBLN4 CD2AP CDH2 CDH7 CHIT1 CHMP4B CIT CNBD2 CNTNAP2 CORIN COX7B2 CPNE8 CUX2 DIAPH3 DNAJC10 DOK6 DTNA DYNC1I1 EGFR EPB41L4B EPRS1 ERP44 ESR1 ETV6 EYA4 F11 FRYL FRZB GABRA2 GABRA4 GABRB1 GABRR2 GOLM2 GPC5 GPRIN3 GRB14 GRIK2 GRIP1 IL9R ITCH KCTD8 KIT KLRG1 LANCL2 LIMCH1 LMO4 LNX1 LOXL1 LRP6 LZTS1 MAP3K4 MTUS1 NCOA3 NCOA6 NKAIN2 NOX3 NR3C2 NR4A3 NTM NTRK3 NUDCD1 ONECUT2 OOSP2 OPN5 PALM2AKAP2 PCDH17 PCM1 PDGFRA PHOX2B PIGU POLQ PPIL4 PTPN3 PTPRR RAB3GAP2 RBL1 RGS17 SAMHD1 SARAF SCN3A SIRPA SLAIN2 SLC25A13 SLC30A10 SLC44A1 SLIT3 SNTA1 STX17 STYK1 TAS2R16 TENM4 TFB1M TMEM178B TNFRSF21 TRDN TRIM69 TSPAN2 TTC7B UST UVRAG VOPP1 WDR7 ZNF516

Column: 41467_2025_62692_MOESM7_ESM.xlsx-Aceh-geneID
Genes (276): ABCA1 ACADSB ACTN4 ADAMTSL1 AGR3 AHCY AHR APBB2 ARHGAP10 ARHGEF33 ASIC5 ASIP ATP6V1B2 AUTS2 BEND4 BMP3 BPIFB4 BRINP2 BTBD3 BUB3 CA10 CAAP1 CADM2 CALB2 CBFA2T2 CBLB CBLN4 CD109 CDH12 CDKL4 CELF4 CEP112 CEP135 CEP152 CEP250 CERKL CFAP299 CHIC2 CLCA1 CLCA4 CLOCK CMC1 CNBD2 CNKSR3 CNTNAP2 CNTNAP3 COL25A1 COPS2 CPPED1 CPQ CPXM2 CRIM1 CRISPLD1 CRYZ CSMD1 CTBP2 CYP27C1 DDHD1 DEFB112 DHX57 DLG2 DRD1 DSG2 DSG4 DUSP23 DYNC2H1 EDIL3 ELP3 ENPP2 EPB41L1 EPHA6 EPRS1 ERICH3 ERICH6 ERP44 ETNPPL EXOC1 EXOC1L EXOC5 EXTL3 F11 FAM149A FARP1 FAT1 FBN1 FBXO16 FBXO33 FBXW7 FGF5 FGG FHDC1 FHIP1A FIP1L1 FMNL2 FRMPD2 FRY FZD3 GALM GALNT13 GALNTL6 GATA5 GATB GINS1 GLCCI1 GPC5 GPR26 GRIP1 GSX2 GTF2B GUCY1B1 HAPLN1 HMBOX1 HNRNPLL HOPX HS2ST1 HS6ST3 ICA1 ID4 IGSF21 IL9R IMPA1 IMPACT INTS9 INTU INVS IPMK ITCH KCND2 KCNIP1 KCNIP4 KDR KIF13B KIT KSR1 KYAT3 LIMCH1 LINGO2 LMO4 LMX1A LNX1 LPL LRFN5 LRRC3B LRRC4C LRRC8B LRRC8C LZTS1 MACROD2 MAP4K3 MAPK1 MAPK8 MBOAT1 MCTP2 MIA2 MMP24 MOB3B MTDH MTNR1A MYT1 NAT1 NGF NMU NOS1AP NR4A3 NRG3 NTSR1 NUDCD1 NXPH1 OAF ODF2L OSTC OTP OXSR1 PALLD PBX1 PDC PDE4D PDGFRA PHF20 PHOX2B PI15 PKHD1L1 PKN2 PLA2G4A PLCB4 PLEKHH1 PNOC PPARGC1A PRDM8 PRKCB PRKG1 PRKG2 PSD3 PTGS2 PTPN20 RAB3GAP2 RAD23B RAD51B RALY RALYL RASGEF1B RASSF6 RBBP8 RBFOX1 RBFOX3 RBMS3 RBPMS REST RIMS1 RPL34 RXFP2 SARAF SCAF8 SCEL SCFD2 SCLT1 SCN10A SCN11A SCN5A SECISBP2L SELENOT SEMA5A SFXN1 SGCD SH2D4A SH3GLB1 SHC4 SHISA9 SLC14A2 SLC17A5 SLC18A1 SLC44A1 SLIT3 SNTA1 SNX13 SNX16 SOS1 SPATA17 SPINK2 SPMAP2L SPTLC3 SPZ1 STMND1 STX17 TBCA TEK TENM3 TENM4 TEX10 TEX36 TFAP2B TFAP2D THSD7B TLR3 TMEM154 TMEM229B TMEM74 TNNI3K TP53BP2 TPBG TPH2 TRHR TRIM29 TSPYL5 TXK UBE2D1 UCHL1 UNC13A UQCC1 USP54 WDR48 ZFYVE26 ZNF423 ZNF462 ZNF536 ZWINT

Column: 41467_2025_62692_MOESM7_ESM.xlsx-Pesisir-geneID
Genes (227): ABCA1 ADCY3 AHCY AHR ALOX5 ALX4 APBB2 APLNR ARHGEF33 ASIC2 ASIP ATL2 ATP13A3 ATRN BIRC3 BPIFB4 CAAP1 CABLES1 CBFA2T2 CCDC81 CD82 CD83 CDH12 CDKN2AIP CELF2 CEP126 CEP135 CEP152 CHST15 CHST8 CHSY3 CLCA1 CLCA2 CLCA4 CLOCK COL25A1 COL6A3 COPS2 CPXM2 CTTNBP2 DHX57 DIS3L2 DLG2 DLX5 DNAI7 DRD1 DYNAP DYNC2H1 ECE1 EGF EIF4G3 EMP2 EN1 EPRS1 ERCC6L2 ETNPPL EXOC1 EXOC1L EXTL3 EYA2 F11 FAM135B FAM149A FAM184B FAM43B FAT1 FBXL4 FBXO16 FGG FKTN GAB1 GAB2 GALK2 GATA6 GPR52 GREB1L GRIK1 GTF2B HIVEP1 HMBOX1 HOPX HP1BP3 IGFBP7 IL1R1 IL1R2 IL33R IL4R ING2 INTS9 ITCH ITGA9 ITGB6 JARID2 KDM8 KDR KIF13B KRAS KSR1 KYAT3 LAMA3 LAMB1 LAP3 LCORL LIMCH1 LINGO2 LMO4 LRIG3 LRMDA LRRC8B LRRC8C LRRFIP1 MAP4K4 MAPK10 MARCHF8 MARCO MCTP2 MIB1 MINAR2 MLPH MMP7 MOB3B MSRA MTNR1A MTSS1 NARS2 NAV2 NMU NPPC NRG3 ODF2L OGDHL OPCML OSTC OTUD3 PALM2AKAP2 PARG PBX1 PCDH10 PCLO PDE4D PIK3C3 PITX2 PKN2 PLCB4 PMP2 PNOC POU6F2 PPARGC1A PPFIA1 PTCH1 PTGR1 RAB11FIP4 RAB3C RAB3GAP2 RABGAP1L RAD23B RAF1 RALY RALYL RBBP8 RBFOX1 REST RFC3 RFTN1 RFX8 RGS21 RNF182 RNF186 RNF24 RPL34 RXYLT1 SDHAF3 SDK1 SECISBP2L SERPINB8 SEZ6L SFXN1 SH3GLB1 SHC4 SHISA9 SLC10A7 SLC13A3 SLC14A2 SLC26A3 SLC26A4 SLC44A1 SLCO3A1 SLIT3 SMAP2 SNTA1 SNX29 SORBS2 SOS1 SPINK2 SPMAP2L SPTLC3 SRGAP1 SSTR1 STARD13 STOX2 SYT7 TAC1 TAFA2 TARS1 TBC1D8 TDRD3 TEK TEKT5 TENM4 TFAP2B TFAP2C TLN2 TLR3 TMEM132E TMEM33 TMEM38B TMEM40 TMEM74 TRAPPC11 TSPAN18 TXNL1 UCHL1 VWA5B1 WDR7 WWC2 ZFPM2 ZNF521

Column: 41467_2025_62692_MOESM7_ESM.xlsx-Pasundan-geneID
Genes (226): ACTN2 ADAM19 ADAMTS1 ADRA1A AGPAT4 AGTPBP1 AHCY ANAPC10 ANKEF1 ANO4 AP3B1 APBB2 APCS ARF6 ARSB ASIP ATP1A1 B3GALT1 B3GAT2 BACE2 BASP1 BICD2 CAPN2 CBFA2T2 CCSER1 CD109 CD2 CDC42SE2 CDH10 CDH12 CERKL CERS6 CHIC2 CHN1 CLINT1 CNTNAP2 COBLL1 COL14A1 COL27A1 COL6A3 COL9A1 COPS8 CPAMD8 CRYBG1 CSMD1 CSRNP3 CTNNAL1 DAPL1 DCLK1 DEPTOR DNAJC10 DTNA EFNA5 ENPP2 F5 FAM135A FAM171B FANCC FGD3 FHIP1A FRK FRY FRYL FSIP2 FXYD6 GABRB1 GAP43 GLRB GNS GORASP2 GPR155 GRIA2 GRID2 GRIK3 GSX2 HOMER1 HS6ST3 IARS1 IMPA1 INPP4B IPPK IQGAP2 ITCH ITGA4 ITGAV ITPRID2 IWS1 KCNH1 KCNIP4 KCNU1 KDM7A KIF20B KIF5C KIFAP3 KRT80 KSR2 LHFPL2 LIMCH1 LNPK LNX1 LSAMP LYRM7 MAPRE2 MEGF11 MEGF9 MEIS1 MKKS MUSK MYBPC1 MYO10 MYO1B MYO7B MYOM2 NBEA NEMF NGF NINJ1 NKAIN2 NME7 NPR3 NR1H4 NREP OGFRL1 OPCML OR10J1 OR10J5 OTUD4 PACRGL PAK5 PALM2AKAP2 PANK1 PCDH20 PCDH7 PDE1A PDGFC PDGFRA PDIA4 PLCB4 PPARGC1A PPP1CB PPP1R1C PREP PRKN PTCH1 PTPN3 RAD23B RALY RAP2A RASSF3 REG3G RETREG1 RFC3 RIMS1 ROR2 RXFP1 RYR3 SCN1A SCN2A SCN7A SCN9A SCYL2 SCYL3 SDHAF4 SELL SELP SEMA4D SERTAD4 SGPP2 SLAIN2 SLC16A12 SLC19A2 SLC2A9 SLC35F3 SLC39A11 SLC4A4 SLIT2 SLX4IP SMAP1 SNAP25 SNTA1 SNTB1 SNX7 SOHLH2 SORBS1 SOX30 SOX5 SP3 SP9 SPAG17 SPIC SRGAP1 SVEP1 SYT14 TAF2 TANC1 TARS1 TBC1D30 TBXAS1 TDRD3 TEC TLK1 TMEM144 TMEM150C TMEM45B TMX4 TOGARAM2 TRPC3 TSPAN9 TTC21B TXK UCHL1 UTP20 VANGL1 VDR WDR43 WIF1 WNK2 WT1 YTHDC2 ZC3H15 ZFPM2 ZNF462 ZNF484 ZNF608 ZNF622 ZSWIM2

Column: 41467_2025_62692_MOESM7_ESM.xlsx-Madura-geneID
Genes (147): ABHD5 ABLIM1 ACAA2 ADAMTS18 ADGRL3 AFAP1L2 APBB2 ARF6 ASAP1 ATXN7 B3GALT1 B3GAT2 BANK1 BEND4 CAPN8 CAPRIN2 CCDC192 CCDC25 CD109 CD163 CD244 CDH11 CDK14 CDRT4 CELF2 CELF4 CERS6 CGNL1 COL25A1 CP CPQ CTNNA2 CUX2 CYBRD1 DCLK2 DENND5B DGKB DGKI DIRAS3 DIS3L2 DPF3 DYNC1I1 EEF1A1 EPB41L4A ETNPPL F5 FAM171A1 FARP1 FHOD3 FSHB FSTL5 FUT8 GABRA2 GFRA2 GPC5 GRIA2 GRIP1 HLF HLTF HS6ST3 HTRA1 IPO8 IQGAP2 ITGAV KCND2 KCNMB2 KCTD1 KIF13A KIFAP3 KITLG LACTB LIMCH1 LNPK LPAR1 LURAP1L MACROD2 MAPRE2 MBNL2 MEGF11 MICU1 MSI2 MUSK MYBPC1 MYO3B MYZAP NFATC2 NGF NKAIN2 NME7 NPPC NRXN1 NRXN3 OPCML OSTC PALM2AKAP2 PDE8B PEBP4 PHOX2B PLEKHF2 PLEKHG1 PPARG PPM1H PRDM11 PRMT8 PRTG PTPN3 RAB11FIP2 RALYL RAP2A RASA2 RBMS3 ROBO1 RPL34 RSL24D1 SAMD5 SCARA5 SCN1A SCYL3 SELL SELP SH3BP5 SHC4 SHOX SINHCAF SLAMF1 SLAMF7 SLC15A5 SLC16A7 SLC17A5 SLC19A2 SLC30A9 SLC35F3 SLC5A8 SLC6A5 SLC7A14 SMC2 SORCS1 SPATA17 STK24 SVEP1 TMEM33 TMTC1 UCHL1 VTI1A ZFPM2 ZNF536 ZP2

Column: 41467_2025_62692_MOESM7_ESM.xlsx-EastAsianZebu-geneID
Genes (217): A2M A2ML1 ABCA10 ABCA5 ABCA9 AFF3 AGBL4 AGPAT4 AHCY AK2 AKAP12 AKR1B1 ARHGEF11 ASB15 ATP10D ATP13A5 ATP6V1B2 ATP8B1 ATXN1 AZIN2 BACH1 BCAS1 BCL2L14 BOD1L1 BTBD3 BTG2 CADM2 CADPS2 CALCR CBFA2T2 CBLN4 CCDC178 CCN1 CDH2 CDH7 CDK14 CHIT1 CIT CNGB3 CNKSR3 COL19A1 CORIN CPNE8 CSRNP3 CUX2 CYP24A1 CYRIA DDAH1 DEFB112 DERL1 DGAT2 DGKB DIAPH3 DNAJC10 DOK6 DTNA DTWD1 DYNC1I1 EGFR EPB41L1 EPB41L4B EPHA7 EPRS1 ERP44 ESR1 ETV6 EYA4 F11 FHOD3 FKTN FMN1 FMOD FRZB GABRA2 GABRB1 GABRR1 GABRR2 GALNT3 GALNT5 GLRA1 GLRB GOLM2 GPC5 GPD2 GPRC5A GPRIN3 GRB14 GRIA2 GRIK1 GRIK2 GRIN3A GRIP1 HMCN1 HPSE2 HS6ST3 HTR1E IL9R IPCEF1 IPMK IQCH ITCH ITPRID1 JADE1 JAKMIP3 KCNA6 KIF5C KIT LAMA3 LANCL2 LIMCH1 LMBRD1 LMO4 LNX1 LRP6 LZTS1 MAP3K7CL MBOAT1 MCC MTPN MTUS1 MYO3B NCOA3 NKAIN2 NOX3 NR3C2 NR4A2 NR4A3 NRXN3 NSG2 NTM NTRK2 NTRK3 ONECUT2 OPCML OSBPL1A PALM2AKAP2 PAPPA2 PCDH10 PCDH17 PCM1 PDE4D PDE8B PDGFC PDGFRA PHOX2B PLEKHG1 PPIL4 PRKN PRMT3 PRR16 PTPN3 PTPRG PTPRR RAB28 RAB3GAP2 RAD23B RALYL RBFOX3 RBL1 RBMS3 RBSN RGS17 RGS7 RNF19B RNGTT RXFP1 SAMHD1 SCLT1 SCN1A SCN3A SEC23A SGMS1 SH3D19 SLC13A1 SLC18A1 SLC25A13 SLC2A3 SLC30A10 SLC44A1 SLIT2 SLIT3 SNTA1 SRSF3 ST8SIA3 STK38 STX17 STXBP5L STYK1 SUN3 SV2B TACR3 TAOK3 TAS2R16 TBC1D31 TENM4 TFB1M TMEM132C TMEM178B TMEM266 TRAF6 TRDN TRIM69 TRPC6 TSPAN2 TTC21B TTC39C TTC7B UNC5D UST UVRAG VOPP1 WDR7 ZHX2 ZMYND8 ZNF385D ZNF462 ZNF516

Column: 41467_2025_62692_MOESM8_ESM.xlsx-5popOverlap-Unnamed_4
Genes (9): CBFA2T2 FRYL HS6ST3 OCIAD1 RPS6KA5 SCFD2 SLAIN2 SNTA1 TEC

Column: 41467_2025_62692_MOESM8_ESM.xlsx-Aceh-geneID
Genes (181): ABCA1 ACADSB ACTN4 AGR3 AHCY AHR APBB2 ARHGEF33 ASIP BMP3 BTBD3 BUB3 CA10 CAAP1 CBFA2T2 CBLN4 CD109 CDH12 CELF4 CEP135 CEP152 CEP250 CERKL CFAP299 CHIC2 CLCA1 CLCA4 CLOCK CNTNAP2 CNTNAP3 COBL CPED1 CPQ CPXM2 CRIM1 CRISPLD1 CTBP2 DLG2 DLGAP4 DRD1 DSG2 DSG4 EDIL3 EEF1A1 ENPP2 EPB41L1 EPHA6 ERICH3 ERICH6 ERP44 EXOC5 EXTL3 FBXL17 FBXO16 FBXW7 FHIP1A FIP1L1 FMNL2 FOXN3 FRMPD2 FRYL FZD3 GALM GALNT13 GALNTL6 GATA5 GINS1 GLCCI1 GPC5 GPR26 GRIP1 GRM8 GSX2 HAPLN1 HMBOX1 HOPX HS2ST1 HS6ST1 HS6ST3 ICA1 IGFBP7 IMPA1 INTS9 INVS IPMK ITCH JADE1 KCND2 KCNIP1 KDR KIT LIMCH1 LINGO2 LMO4 LMX1A LNX1 LRRC3B LRRC8B LZTS1 MAPK8 MATN2 MCTP2 MEMO1 MIA2 MMP24 MOB3B MTCL2 MYT1 NAT1 NDRG3 NMU NR4A3 NRG3 NTSR1 NUDCD1 ODF2L PANK3 PBX1 PDC PDGFRA PHF20 PHOX2B PI15 PKHD1L1 PLCB4 PLXNC1 PNOC PPARGC1A PRKCB PRKG2 PSD3 RAD23B RALY RALYL RASGEF1B RBBP8 RBFOX3 RBL1 RBM46 RBPMS REST RXFP2 SAMHD1 SARAF SCEL SCFD2 SEMA5A SFXN1 SH3GLB1 SIAH2 SLC14A2 SLC17A5 SLC44A1 SLIT3 SNTA1 SNX16 SOS1 SPINK2 SPMAP2L SPTLC3 SPZ1 STX17 SYT1 TEK TENM4 TEX10 THSD7B TMC1 TMEM154 TNNI3K TRIM29 TSPYL5 UBE2D1 UCHL1 UGGT1 UGGT2 UQCC1 YLPM1 ZMAT4 ZNF804A ZWINT

Column: 41467_2025_62692_MOESM8_ESM.xlsx-Pesisir-geneID
Genes (181): ABCA1 ACADSB AHCY AHR ALOX5 ALX4 APBB2 ARHGEF33 ASIP ATL2 ATRN BOLA3 BUB3 CAAP1 CAB39L CABLES1 CADM1 CBFA2T2 CD82 CD83 CDH12 CELF2 CEP135 CEP152 CHIC2 CHST15 CIITA CLCA1 CLCA2 CLCA4 CLOCK COL25A1 CPE CPEB1 CPXM2 CSMD2 DHX57 DIAPH3 DNAI7 DRD1 DYNC1I1 EIF4G3 ERCC6L2 ERICH6 ETNPPL EXTL3 F11 FAM149A FAM43B FANCC FAT1 FBXL4 FBXO16 FBXW7 FKTN FZD3 GAB1 GAB2 GABRB1 GPR26 GPR52 GRIN2B GSX2 GTF2B HMBOX1 HOPX HRH4 HS2ST1 HS6ST3 HSD17B3 IGFBP7 IL1R1 IL1R2 IL33R IL36R IMPACT INTS9 ITCH ITGA9 KDR KIF13B KIT KLHL2 KRAS KYAT3 LAMA3 LINGO2 LMO4 LRIG3 LRMDA LRRC8B LRRC8C MACROD2 MAP4K4 MARCHF8 MCTP2 MIA2 MINDY4B MOB1A MOB3B MTNR1A NARS2 NAV2 NEK10 NIPSNAP3A NMU NRG3 NUDCD1 ODF2L OSBPL1A OSTC PALM2AKAP2 PARG PCDH10 PCLO PDE4D PDGFRA PKHD1L1 PKN2 PLXNC1 POU3F2 PPARGC1A PTCH1 RABGAP1L RALY RALYL RBBP8 RBFOX1 RC3H1 REST RFC3 RFX8 RGS2 RNF182 RNF24 SEC23A SELENOF SELENOT SERPINB8 SFXN1 SH3GLB1 SHC4 SIAH2 SLC14A2 SLC30A9 SLC44A1 SLC4A5 SLIT3 SNTA1 SNX29 SORBS2 SOS1 SPINK2 SPMAP2L SPTLC3 SRGAP1 STARD13 TAFA2 TBC1D8 TEK TENM4 TFAP2C THSD7B TLN2 TLR3 TMEM154 TMEM192 TMEM33 TMEM38B TRHDE TRHR TSPAN18 TTC39C TXK UCHL1 UGGT2 WWC2 ZBTB7C ZFPM2 ZNF385D ZNF521

Column: 41467_2025_62692_MOESM8_ESM.xlsx-Pasundan-geneID
Genes (184): ADAM19 ADAMTS1 ADGRB3 ADRA1A AGPAT4 AHCY ANAPC4 ANKEF1 ANO4 AP3B1 APBB2 APP ARHGEF33 ARSB ASIP ATL2 B3GALT1 B3GAT2 BACE2 BAZ1A BICD2 BLTP3B CARMIL1 CBFA2T2 CCDC149 CD109 CDH12 CDKL4 CERKL CERS6 CHD6 CHIC2 CNTNAP2 COBLL1 COL14A1 COL19A1 COL27A1 COPS8 CORIN CRADD CSMD1 CTNNA2 CTNNAL1 CWH43 CYP1B1 DCUN1D4 DEPTOR DHX57 DIAPH3 DNAJC10 DOK6 DPYSL2 DRC11 ENPP2 EPB41L4B F5 FAM135A FAM171B FAR2 FGD3 FIP1L1 FRYL FSHR FSIP2 GABRB1 GADD45G GALM GLRB GNS GSX2 GUCY1B1 HNMT HNRNPLL IARS1 IMPA1 IPPK IQGAP2 ITCH ITGA4 ITGAV ITPRID2 IWS1 KCNH1 KCNIP4 KCNU1 KIAA1328 KIF2B KIFAP3 LEMD3 LGI2 LHFPL2 LIMCH1 LIMS2 LNPK LNX1 LPAR1 MAPK10 MCTP2 MIPOL1 MMP16 MRPL42 MSRB3 MUSK MYO10 MYO7B NCKAP5 NFKBIA NFXL1 NGF NINJ1 NME7 NR1H4 OCIAD1 OGFRL1 PACRGL PAK5 PDE1A PDGFRA PI4K2B PKHD1 PKP4 PLCB4 PLPPR1 PMS1 POPDC3 PPP1R1C PREP PROC PRORP PSMA6 PTPN14 PTPN3 RALY RASSF3 RETREG1 RFC3 RIMS1 ROR2 RXFP1 RYR3 SCFD2 SCN1A SCN7A SCN9A SCYL2 SCYL3 SDHAF4 SELL SELP SEPSECS SERTAD4 SLAIN2 SLC17A8 SLC19A2 SLC5A8 SLIT2 SMAP1 SNAP25 SNTA1 SOCS2 SOS1 SOX30 SOX5 SRGAP1 SVEP1 SYT14 TAF2 TBC1D30 TBK1 TEC TIPRL TMEM178A TSPAN9 TXK VANGL1 WHRN WIF1 YTHDC2 ZC3H15 ZCCHC4 ZNF484 ZNF608 ZNF622 ZSWIM2

Column: 41467_2025_62692_MOESM8_ESM.xlsx-Madura-geneID
Genes (179): ACAA2 ACSL5 ACTN4 ADAM19 ADAMTS18 ADGRB3 AFAP1L2 AKAP1 ANO4 APBB2 ARL8B ARRDC4 ASAP1 ATP1A1 B3GALT1 BACE2 BANK1 BLTP3B BMS1 BNC2 CAMSAP1 CAPRIN2 CBFA2T2 CCDC25 CD109 CD163 CD244 CD48 CDH10 CDH12 CERS6 CGNL1 CHRM3 CLEC4E CLINT1 CLVS1 COL25A1 CORIN CP CRADD CTIF CUX2 CWH43 CYBRD1 DENND5B DGKE DNAAF4 DOK5 EDEM1 EEF1A1 EPB41L4A ERICH2 ETNPPL F5 FARP1 FHOD3 FRYL FSTL5 GABRB1 GAD1 GALNTL6 GFRA2 GORASP2 GPC5 GYG1 HLTF HS3ST4 HS6ST3 HTRA1 INO80C INTS4 IPO8 IQCM IRAG1 ITGAV IYD KCNMB2 KIFAP3 KITLG LDHB LIMCH1 LIMD1 LNPK LZTS1 MBNL2 METTL8 MGAT5 MGST1 MINDY3 MIPOL1 MYBPC1 MYO3B MYO5B MYZAP NACC2 NEDD4 NFXL1 NGF NKAIN3 NME7 NOSTRIN NR1H4 NRXN3 OPCML OSTC PEBP4 PIWIL2 PLEKHG1 PMS1 PRTG PTPN14 PTPRD RAP2A RASGEF1A RASSF8 RBMS3 RET RORB RPL34 RPS6KA5 RYR2 SAMD5 SCARA3 SCARA5 SCN1A SCN7A SCN9A SCYL2 SCYL3 SELL SELP SGPP2 SH3BP5 SHOX SINHCAF SLAIN2 SLAMF1 SLAMF7 SLC15A1 SLC15A5 SLC17A5 SLC17A8 SLC19A2 SLC25A21 SLC26A8 SLC5A8 SMAD7 SNTA1 SOX30 SPAG17 SPIC SSTR1 STK24 STXBP5 SYNE2 TEC TENM4 TLK1 TMC1 TMEFF1 TMTC1 TRIM25 TTC21B TTC6 TTC7B TXK UBAC1 UCHL1 UTP20 VTI1A XIRP2 XPO7 ZC3H15 ZDHHC14 ZMAT4 ZNF248 ZNF33B ZNF521 ZP4

Column: 41467_2025_62692_MOESM8_ESM.xlsx-EastAsianZebu-geneID
Genes (178): A2M A2ML1 ABCA10 ABCA5 ABCA9 ACAD10 ADCY3 AGPAT4 AHCY ASAH1 ASH1L ASIP ATP10D ATP13A5 ATP6V1B2 ATXN1 ATXN2 BTBD3 BTG2 CACNA2D1 CADM2 CADPS2 CALCR CBFA2T2 CBLN2 CBLN4 CDH7 CHD6 CHIC2 CHIT1 CIT COL19A1 COL25A1 CORIN CPNE8 CUX2 CYLC2 DEPTOR DGKB DIAPH3 DNAJC10 DNAJC27 DOK5 DOK6 DTHD1 DTNA DYNC1I1 EGFR ELP2 ENPP2 EPB41L4B EPRS1 ERP44 ESR1 ETV6 EYA4 F11 FRG1 FRYL FRZB GABRB1 GABRR2 GINS1 GOLM2 GON4L GPC5 GPR52 GPRIN3 GRB14 GRIK2 GRIN2B GRIP1 GSX2 HS2ST1 HS6ST3 ID4 IL9R ITCH KCTD8 KIT LANCL2 LIMCH1 LMO4 LNX1 LRP6 LZTS1 MANSC1 MMP24 MTCL2 MTUS1 MYT1 NCKAP1 NCOA3 NDRG3 NGF NKAIN2 NOX3 NR3C2 NR4A3 NTM NTRK3 NUP35 ONECUT2 OPCML PALM2AKAP2 PANK3 PCDH17 PCDH9 PCM1 PDGFRA PHOX2B PLXNC1 PPARGC1A PPIL4 PTGR1 PTPN3 PTPRR RAB3GAP2 RABGAP1L RALY RANBP9 RBL1 RBPMS RC3H1 RGS17 RHBG RIMKLB RPRD1A RPS6KA5 RPTOR RRAGD SAMHD1 SCN3A SLC25A13 SLC30A10 SLC35F1 SLC44A1 SLC4A4 SLIT3 SNTA1 SPZ1 STRA6 STX17 STXBP5L STYK1 SULF2 SYCP1 SYNE1 TAB2 TAF2 TAF3 TAS2R16 TBC1D16 TEC TENM4 TERB2 TFB1M TGFA TGM3 TGM6 TIPRL TMEM132C TMEM178B TRDN TRIM69 TRIML1 TRIML2 TSPAN2 TTC7B TXK UNC5D UST UVRAG VOPP1 WDR7 ZFP42 ZNF385D ZNF516
